Paper: PMC12621851
Gene lists read by software from the paper's tables and supplementary files (Rummagene). Names were converted to human gene symbols, whatever the organism studied; row order is not kept.

Column: nihpp-2025.09.29.679305v1.nxml-Table_1-Gene
Genes (10): ATF6 CD63 CD81 DDIT3 EIF2AK3 GAPDH MAP1LC3B PINK1 PRKN XBP1
